Source: Rummagene, which extracts columns of genes from supplementary tables. Genes are given as human symbols even where the study used another organism, and not in the table's order.

Genes (220): ABCA1, ABI3BP, ACE, ADAM9, AEBP1, ALCAM, ANO6, APMAP, ARSB, ASAH1, ASPH, ASPN, ATL1, ATRN, AXL, BMP1, BMPER, BST1, BTD, CALU, CD109, CD276, CD44, CD47, CD55, CD63, CD68, CDCP1, CDK7, CEMIP, CHPF2, CHST3, CILP, CLMP, CLN5, CNN3, CNNM4, CNTN3, CPT1C, CREG1, CRIM1, CRLF1, CRTAP, CSPG4, CTSA, DCN, DDR2, DKK3, DNA2, ECE1, ECM1, EDEM3, EFEMP2, EFNB1, EGFR, EMC1, ENPP1, ENPP2, EOGT, EPHA2, EPHB3, ERAP2, ERVMER34-1, EYS, FAT1, FAT4, FBLN1, FBN1, FBN2, FGL2, FLRT2, FN1, FRAS1, FSTL1, GAA, GCNT1, GGH, GGT7, GLMP, GNS, GOLM1, GOLM2, GPC1, GPNMB, GRN, HEG1, HEPH, HEXA, HMCN1, HYOU1, IGF2R, IGFBP3, IGSF8, IKBIP, JAM3, LAMA1, LAMA2, LAMA4, LAMB1, LAMB2, LAMC1, LAMP1, LAMP2, LDLR, LMAN2, LRBA, LRP1, LRP11, LSAMP, LTBP1, LTBP2, LUM, MASP1, MCAM, MED1, MEGF8, MEIOB, MFAP4, MFGE8, MICA, MOXD1, MPZL1, MRC2, MSH2, MXRA5, MXRA8, NAAA, NCLN, NEGR1, NEO1, NFASC, NID2, NLRC3, NOMO3, NPC1, NPR2, NPR3, NPTN, NRP1, NSUN2, OPCML, OSTM1, P2RX4, P3H1, P4HA1, P4HA2, P4HA3, PAMR1, PGS1, PIGS, PKD1, PKD2, PLD3, PLOD1, PLOD2, PLOD3, PLTP, PODN, PODXL, POFUT4, POMT2, POSTN, PPIB, PTGFRN, PTK7, PTPRF, PTPRJ, PTPRM, PTPRS, PTPRT, PTX3, PVR, PXDN, PXDNL, RECK, S1PR1, SELENON, SERPINF1, SGCB, SGCD, SGCE, SIL1, SIRPA, SLC44A2, SLIT2, SLIT3, SOS2, STIM1, STT3A, STT3B, SUCO, SULF1, SUMF1, SUN1, SUN2, SVEP1, SYPL1, TENM2, TENM3, TF, TFPI2, TFRC, THBS2, THSD4, THY1, TIMP1, TIMP3, TM2D1, TNXB, TOR1B, TPBG, TRHDE, TTC17, TTYH3, TWSG1, UNC5B, UST, VASN, VCAN, WNT5A
Column: JIMD-46-76-s002.xlsx-Sheet1-Unnamed_3
Caption: all identified glycopeptides with their glycan composition and quantitation values is given in Table **S3**  TABLE S3 LC–MS/MS data for all glycopeptides showing their glycan composition, gene name, glycosylation site, quantitation values for each sample with TMT channel name, fold changes and p‐values, and their logarithmic values  Click here for additional data file

Paper: PMC10092224
